Paper: PMC2820124
Source: Rummagene, which extracts columns of genes from supplementary tables. Genes are given as human symbols even where the study used another organism, and not in the table's order.

Column: v1.xml-Table_1-Gene
Genes (12): KCNJ11 CAPN10 SLC30A8 HHEX ADRB2 CDKAL1 IGF2BP2 PPARG FTO TCF7L2 UCP2 SLC2A2

Column: v1.xml-Table_3-Unnamed_0
Genes (11): HHEX UCP2 CDKAL1 PPARG SLC30A8 SLC2A2 IGF2BP2 ADRB2 CAPN10 FTO KCNJ11
